Paper: PMC7026266
Gene lists read by software from the paper's tables and supplementary files (Rummagene). Names were converted to human gene symbols, whatever the organism studied; row order is not kept.

Column: Table_1.DOCX-0-Assays_Purchased_from_Qiagen
Caption: City, CA, United States. Information on the primer assays used can be founded in **Supplementary Table S1**  Click here for additional data file
Genes (5): GAPDH, TH, LMX1B, TUBB3, PAX6
